Paper: PMC3545929
Source: Rummagene, which extracts columns of genes from supplementary tables. Genes are given as human symbols even where the study used another organism, and not in the table's order.

Column: pone.0054060.s002.docx-0-Gene
Caption: ER stress response genes are changed in gliomas relative to control tissue (Supplemental data **Table S1**)  Expression of selected ER stress and ECM genes in human glioblastoma multiforme (GBM) tumors(DOCX)  Click here for additional data file
Genes (5): ATF6, CHST11, COL1A1, CREB3L2, XBP1
